Gene lists read by software from the paper's tables and supplementary files (Rummagene). Names were converted to human gene symbols, whatever the organism studied; row order is not kept.

Genes (12): CAPN3 DYSF FHL1 FKRP GMPPB COL6A1 RYR1 DES DMD LMNA EMD TTN
Column: jnd-5-jnd189001.nxml--Gene
Caption: CAPN3COL6A1DESDMDDYSFEMDFHL1FKRPGMPPBLMNARYR1TTN

Paper: PMC6027950
